Paper: PMC11604427
Source: Rummagene, which extracts columns of genes from supplementary tables. Genes are given as human symbols even where the study used another organism, and not in the table's order.

Column: Table1.DOCX-0-Target
Genes (21): ABL1, ABL2, ALK, AXL, BLK, BMX, BTK, CSF1R, DDR1, DDR2, EPHA1, EPHA2, EPHA3, EPHA4, EPHA5, EPHA6, EPHA7, EPHA8, EPHB1, EPHB2, PLK1

Column: Table1.DOCX-0-Target_1
Genes (21): FES, FGFR1, FGFR2, FGFR3, FGFR4, FGR, FRK, FYN, HCK, IGF1R, INSR, INSRR, ITK, JAK1, MAP3K20, PIM1, RAF1, ROS1, TYRO3, YES1, ZAP70

Column: Table1.DOCX-0-Target_2
Genes (21): CDK1, ERBB2, ERBB4, JAK2, JAK3, KDR, KIT, LTK, LYN, MERTK, MET, MST1R, MUSK, NTRK1, NTRK2, NTRK3, PDGFRA, PDGFRB, PLK2, PLK3, PTK2
